Paper: PMC9120198
Gene lists read by software from the paper's tables and supplementary files (Rummagene). Names were converted to human gene symbols, whatever the organism studied; row order is not kept.

Column: 41467_2022_30489_MOESM12_ESM.xlsx-ISC_genes-Merlos-Suárez_et_al_ISC_gene_signature
Caption: the Apc;fl/fl Srsf1fl/+ transcriptome (Supplementary Data 8) with previously defined signatures of intestinal cell types2**9**  Supplementary Data 9
Genes (38): TGIF2, PXDN, MPP3, ARL4C, ESAM, CENPF, EPHB3, SOAT1, MARVELD1, HEBP2, SLC1A2, MEX3A, SLC14A1, PRICKLE1, BEX1, CYRIA, CD44, CHST11, LGR5, LFNG, TACC1, TUBB2B, FZD2, PHGDH, PTPRO, ST3GAL3, CBS, LIMCH1, PTHLH, CYP2E1, RASSF5, DCLK1, KIF26B, TEAD2, SORCS2, CYP11A1, BEX4, VAV3

Column: 41467_2022_30489_MOESM12_ESM.xlsx-Proliferation_genes-Merlos-Suárez_et_al_proliferation_gene_signature
Caption: the Apc;fl/fl Srsf1fl/+ transcriptome (Supplementary Data 8) with previously defined signatures of intestinal cell types2**9**  Supplementary Data 9
Genes (213): NDC1, UBE2T, TSPAN12, EXOSC8, DSN1, WDHD1, ATAD2, NUF2, GSTCD, TLR2, HAUS5, NCAPG2, SPC24, DACH1, ATAD5, FADS1, POLI, CTPS1, LMNB1, ASPM, TUBE1, CDC6, SHCBP1, ILF3, NUP133, CENPI, GEN1, NCAPD2, CKAP2L, CENPA, RPP40, SYCE2, NUSAP1, ZC3H7B, SKA3, E2F7, PCLAF, SLC7A5, CDC45, FAM111A, ZNF704, POLR1E, NUP85, CEP76, HMGA2, ZNRF3, UTP15, RRP15, BCL7A, KIF4A, NEMP2, CELSR2, PUS7, NEXN, SEMA3C, ASF1B, LIG1, KIF18A, WWTR1, EXOSC2, IQGAP3, DKC1, CCDC18, KIF24, SPAG5, TCF19, ZRANB3, UNG, SETDB1, TIPIN, SLC12A2, E2F1, PALB2, SKA1, CDC7, DUSP7, FGR, HAUS4, ESPL1, LYSMD2, MTBP, CDCA7L, KLHL23, TRIM68, PBK, RAD51, MTHFD2, POLE2, IFITM3, RUMY1, IGF1R, ERCC6L, PSIP1, NSL1, NDE1, KNTC1, TACC3, RPUSD2, DCTD, CKS1B, DDX11, GLS2, NRM, TRAIP, CHTF18, TUBB, SGO2, CCBE1, ZBTB25, DNAJC18, POLE, CCNE1, ANLN, PLK1, FEN1, RPA2, BAG2, DNMT1, BARD1, NIN, ANKRD26, LAMC1, MCM4, CCDC14, BUB1B, QSOX2, CENPU, MYC, ALMS1, TXNDC16, FIGNL1, PCK2, CMTR2, CEP97, KIF2C, ATIC, HEMGN, TTPA, QTRT1, KNL1, GTSE1, MELK, XRCC2, SLC16A12, RRP1B, SGO1, TAF4B, CENPP, KIFC1, CHAF1B, TBC1D4, BCKDHB, ZWILCH, DCK, CLSPN, BLM, ZNF367, SPDL1, SKA2, INCENP, SEMA4D, KBTBD6, ESCO2, CEP192, NFATC2, CCNF, CCNA2, DCAF12L1, AQP4, AEN, KIF20B, TIMP3, GINS3, CCP110, KIF22, NEIL3, NEUROG3, STING1, KCNN4, ZBTB16, DYNC2I2, WDR76, PIP4K2B, DNAH11, MORC4, SLC1A5, AURKA, BBS7, PPP1R26, DEPDC1, LYAR, CYP39A1, POLA1, CDK2, GEMIN4, RASA3, SCML2, DIAPH3, PFAS, MBD4, NUP210, DUS4L, KIF18B, ZNF473, GINS1, TOPBP1, ZNF275, TK1, ADGRL1, MCM8, MTFR2, TBC1D19, CBX6

Column: 41467_2022_30489_MOESM12_ESM.xlsx-Late_TA_genes-Merlos-Suárez_et_al_late_TA_gene_signature
Caption: the Apc;fl/fl Srsf1fl/+ transcriptome (Supplementary Data 8) with previously defined signatures of intestinal cell types2**9**  Supplementary Data 9
Genes (76): ST3GAL4, MEP1B, CEACAM20, PRRX1, SLC51B, SLITRK6, CYP3A4, TREH, DNASE1, KRT20, IL33, VWA1, SLC2A2, SLC26A3, PLEKHG6, CHP2, EMP1, MOCOS, IL18, CNDP1, LCT, MALL, RDH16, HSD17B6, IFIT1B, SLC60A2, RAB30, SLC2A5, LRRC19, F3, IFIT1, TRIM15, SLC15A1, MGAT4C, PLB1, UGT2B17, NAT8, PTK6, OSGIN1, G6PC1, CYP3A43, UGT2A3, PFKP, GDE1, LEAP2, SLC5A11, SLC13A2, NLRP9, SLC23A1, MAFB, SLC5A4, FAM3B, SLC47A1, CREB3L3, SLC6A20, SYNPO, SLC9A3, CYP3A7, IGSF9, SLC26A6, ADH4, GDPD2, APOC2, APOC3, OTOP3, SLC34A2, ACE, MOGAT2, SLC5A12, TEX12, EGLN3, GGT1, SLC25A45, ALDH1A1, ANPEP, CIDEC

Column: 41467_2022_30489_MOESM12_ESM.xlsx-Late_TA_genes-Unnamed_1
Caption: the Apc;fl/fl Srsf1fl/+ transcriptome (Supplementary Data 8) with previously defined signatures of intestinal cell types2**9**  Supplementary Data 9
Genes (19): RAB30, SLC26A3, APOC2, SLC5A11, SLC13A2, SLC5A12, EMP1, F3, ALDH1A1, SLC2A2, UGT2A3, NAT8, SLC47A1, GDPD2, LCT, LEAP2, SLC15A1, CREB3L3, CIDEC

Column: 41467_2022_30489_MOESM12_ESM.xlsx-Late_TA_genes-Late_TA_genes_up_in_Apc_SRSF1
Caption: the Apc;fl/fl Srsf1fl/+ transcriptome (Supplementary Data 8) with previously defined signatures of intestinal cell types2**9**  Supplementary Data 9
Genes (23): ACE2, SLC2A2, CUBN, LEAP2, RAB30, EMP1, LCT, SLC47A1, CREB3L3, SLC5A11, SLC26A3, SLC5A12, SLC13A2, CIDEC, ALDH1A1, PCK1, SLC6A19, NAT8, SLC15A1, GDPD2, APOC2, F3, UGT2A3

Column: 41467_2022_30489_MOESM12_ESM.xlsx-Lgr5_genes-Merlos-Suárez_et_al_Lgr5_gene_signature
Caption: the Apc;fl/fl Srsf1fl/+ transcriptome (Supplementary Data 8) with previously defined signatures of intestinal cell types2**9**  Supplementary Data 9
Genes (91): RASSF10, RGS7BP, PLP1, KLHL13, ZNF383, BEX1, SLC38A4, NAV1, CIB2, ESRRG, SLIT2, TMEM182, IRS1, IL17RD, SDR16C5, MNX1, GPRASP3, ABTB2, ANGPT2, TACC1, AXIN2, MEX3A, ASGR2, ZBTB16, WWTR1, VWA2, AKR1D1, BCL2, RGS19, TF, AFAP1L1, ID2, PGC, HNMT, KIF12, SLC25A27, CATSPERD, FAM43A, RPE, KIF26B, SORBS2, P4HTM, BEX4, EPHA4, CYP2E1, CYRIA, PIK3IP1, PI3, FSCN1, BRAF, AGR3, LECT2, SORCS2, CHST2, CBS, MDFIC, MINDY4, SOAT1, ARL4C, CCND3, NR2E3, SOX4, CEMIP, ASGR1, MACC1, GZMA, MIPOL1, NRP1, CHST11, SECTM1, TCAF1, DLGAP1, PTGDS, PXDN, ADGRG6, PIMREG, MYLK3, CAP2, MPP3, SRPK2, GRAMD1A, DYNC2H1, FAM20C, RIPOR2, MARVELD1, SEMA3C, DGKG, CCDC3, SMARCD3, SERTAD4, RASSF4
